Gene lists read by software from the paper's tables and supplementary files (Rummagene). Names were converted to human gene symbols, whatever the organism studied; row order is not kept.

Genes (30): ALKBH2, ALKBH3, APEX1, APEX2, APTX, ATM, ATR, ATRIP, BCCIP, BLM, BRCA1, BRCA2, CCNH, CCNO, CDK7, CDKN1A, CDKN2A, CETN2, CHAF1A, CHEK1, CHEK2, CLK2, DCLRE1A, DCLRE1B, DCLRE1C, DDB1, DDB2, DKC1, DMC1, SLX4
Column: bjc2014261x1.xls-Sheet1-ACD
Caption: Click here for additional data file

Genes (29): BRIP1, EME1, EME2, ERCC1, ERCC2, ERCC3, ERCC4, ERCC5, ERCC6, ERCC8, EXO1, FAAP24, FANCA, FANCB, FANCC, FANCD2, FANCE, FANCF, FANCG, FANCI, FANCL, FANCM, FEN1, GEN1, GTF2H1, GTF2H3, GTF2H5, PALB2, XRCC6
Column: bjc2014261x1.xls-Sheet1-DUT
Caption: Click here for additional data file

Genes (30): HELQ, HUS1, LIG1, LIG3, LIG4, MAD2L2, MBD4, MDM2, MGMT, MLH1, MLH3, MMS19, MNAT1, MPG, MRE11, MSH2, MSH3, MSH4, MSH6, MUS81, MUTYH, NABP2, NBN, NEIL1, NEIL2, NEIL3, NTHL1, NUDT1, OGG1, OTUB1
Column: bjc2014261x1.xls-Sheet1-H2AFX
Caption: Click here for additional data file

Genes (30): PARP2, PCNA, PER1, PIAS1, PIAS4, PINX1, PMS1, PMS2, PNKP, POLB, POLD1, POLE, POLG, POLH, POLI, POLK, POLL, POLM, POLN, POLQ, POT1, PRKDC, PTEN, RAD1, RAD17, RAD18, RAD23A, RAD23B, RAD50, RAD51
Column: bjc2014261x1.xls-Sheet1-PARP1
Caption: Click here for additional data file

Genes (28): RAD51B, RAD51D, RAD52, RAD54B, RAD54L, RAD9A, RBBP8, RDM1, RECQL, RECQL4, RECQL5, REV1, REV3L, RNF168, RNF8, RPA1, RPA2, RPA3, RPA4, RRM2B, SMUG1, SPO11, SUMO1, SUMO2, SUMO3, TDG, TDP1, TERF1
Column: bjc2014261x1.xls-Sheet1-RAD51C
Caption: Click here for additional data file

Genes (24): TDP2, TERF2IP, TERT, TINF2, TNKS, TNKS2, TOPBP1, TP53, TREX1, TREX2, UBE2A, UBE2B, UBE2N, UBE2V2, UNG, WRN, XAB2, XPA, XPC, XRCC1, XRCC2, XRCC3, XRCC4, XRCC5
Column: bjc2014261x1.xls-Sheet1-TERF2
Caption: Click here for additional data file

Paper: PMC4090730
